Paper: PMC8684646 (part 1 of 11)
Source: Rummagene, which extracts columns of genes from supplementary tables. Genes are given as human symbols even where the study used another organism, and not in the table's order.

Column: 13099_2021_Article_474.nxml--Gene
Caption: with diseases, and 12 genes were found to be associated with 12 diseases (Table **5**)  The list of candidate genes associated with diseasesNDUFV3ARIH2ZNF33AARHGAP1CYP3A7SFTPDLSG1SH3PXD2BFUT2PKD1L2HELLSANO7
Genes (12): ARIH2, FUT2, CYP3A7, ZNF33A, SH3PXD2B, PKD1L2, ANO7, SFTPD, NDUFV3, HELLS, LSG1, ARHGAP1

Column: 13099_2021_474_MOESM3_ESM.xlsx-C_Actinobacteria_RNT-ID
Caption: the TWAS of 157 microbial traits were performed by FUSION. In presence/absence (P/A-HB) phenotype, 169**3**  Additional file 3: Table S3. TWAS results for gut microbiota in transverse colon
Genes (18): ZNF217, POLR1D, WBP11, CDCA7, CCDC134, TIMD4, ARL3, TP53INP2, MYL4, STYXL1, TNNI1, TUBGCP4, TOX4, LRRC8B, LMTK1, COMMD10, MRPL48, CDO1

Column: 13099_2021_474_MOESM3_ESM.xlsx-C_Alphaproteobacteria_HB-ID
Caption: the TWAS of 157 microbial traits were performed by FUSION. In presence/absence (P/A-HB) phenotype, 169**3**  Additional file 3: Table S3. TWAS results for gut microbiota in transverse colon
Genes (11): CATSPERB, APOL4, RASA4B, MCOLN2, AOAH, MCF2L, CIB1, PLA2G4C, IMP4, ZNF682, GPR19

Column: 13099_2021_474_MOESM3_ESM.xlsx-C_Alphaproteobacteria_RNT-ID
Caption: the TWAS of 157 microbial traits were performed by FUSION. In presence/absence (P/A-HB) phenotype, 169**3**  Additional file 3: Table S3. TWAS results for gut microbiota in transverse colon
Genes (14): ANTXRL, BRI3, IFT140, ELP1, PRR12, MRPL4, IPO8, MAPDA, TMEM129, PKD1L2, NRDC, PDP1, IDUA, PLXDC1

Column: 13099_2021_474_MOESM3_ESM.xlsx-C_Deltaproteobacteria_HB-ID
Caption: the TWAS of 157 microbial traits were performed by FUSION. In presence/absence (P/A-HB) phenotype, 169**3**  Additional file 3: Table S3. TWAS results for gut microbiota in transverse colon
Genes (13): CACTIN, SIGLEC14, CISD1, TBX10, BSCL2, SULT1C2, P2RX1, YWHAZ, PERM1, FREM1, ZNF593, RGS11, CSNK2A2

Column: 13099_2021_474_MOESM3_ESM.xlsx-C_Deltaproteobacteria_RNT-ID
Caption: the TWAS of 157 microbial traits were performed by FUSION. In presence/absence (P/A-HB) phenotype, 169**3**  Additional file 3: Table S3. TWAS results for gut microbiota in transverse colon
Genes (14): DHDDS, FMO2, EXOC4, FAM3C, NKPD1, SLFN12, SACM1L, CNOT6L, CHCHD10, DOHH, C12orf43, PKD2L1, OGN, ZNF107

Column: 13099_2021_474_MOESM3_ESM.xlsx-C_Gammaproteobacteria_HB-ID
Caption: the TWAS of 157 microbial traits were performed by FUSION. In presence/absence (P/A-HB) phenotype, 169**3**  Additional file 3: Table S3. TWAS results for gut microbiota in transverse colon
Genes (25): G6PC2, TSEN15, SLC66A1, KIF6, CTSS, NDUFAF1, CHCHD10, SDCBP, HOXB2, DHDDS, P2RX2, DKK3, TTC24, LSM7, ST6GAL2, SBSPON, NPIPA2, FAM221B, RGS17, ARHGAP1, ARMC1, MTFR1, RPE, MIS12, CYP4F11

Column: 13099_2021_474_MOESM3_ESM.xlsx-C_Gammaproteobacteria_RNT-ID
Caption: the TWAS of 157 microbial traits were performed by FUSION. In presence/absence (P/A-HB) phenotype, 169**3**  Additional file 3: Table S3. TWAS results for gut microbiota in transverse colon
Genes (15): ADRA1B, LRRC8B, SIL1, C3orf18, NUCB2, RCN1, WDR36, PDZK1, GJC1, ZNF217, C2CD2, POM121, ARHGDIG, PPM1M, OR5K2

Column: 13099_2021_474_MOESM3_ESM.xlsx-Div_Chao1_RNT-ID
Caption: the TWAS of 157 microbial traits were performed by FUSION. In presence/absence (P/A-HB) phenotype, 169**3**  Additional file 3: Table S3. TWAS results for gut microbiota in transverse colon
Genes (16): RASA4, WDR45B, PTER, NUP133, CENPH, RHOD, PDE4C, CDC45, WDR36, CYP3A7, UBA7, NUP98, PLA2G6, CPNE1, APRT, HSD17B14

Column: 13099_2021_474_MOESM3_ESM.xlsx-Div_NumberGenera_RNT-ID
Caption: the TWAS of 157 microbial traits were performed by FUSION. In presence/absence (P/A-HB) phenotype, 169**3**  Additional file 3: Table S3. TWAS results for gut microbiota in transverse colon
Genes (18): CYP3A7, PTER, UBA7, AHI1, RHOD, NUP133, SNRNP25, MRPL40, RSPO4, PDHX, CALM3, APRT, HRAS, CDC45, CPNE1, HCLS1, RASA4, CENPH

Column: 13099_2021_474_MOESM3_ESM.xlsx-Div_Shannon_RNT-ID
Caption: the TWAS of 157 microbial traits were performed by FUSION. In presence/absence (P/A-HB) phenotype, 169**3**  Additional file 3: Table S3. TWAS results for gut microbiota in transverse colon
Genes (16): DCTN5, MRPL40, AHI1, TUBGCP4, ERN2, WNT11, VMO1, PTER, IGFALS, PLXDC1, AKR1B15, RASA3, SARS2, WWOX, PGGHG, CYP3A7

Column: 13099_2021_474_MOESM3_ESM.xlsx-F_Acidaminococcaceae_HB-ID
Caption: the TWAS of 157 microbial traits were performed by FUSION. In presence/absence (P/A-HB) phenotype, 169**3**  Additional file 3: Table S3. TWAS results for gut microbiota in transverse colon
Genes (11): RHOD, B3GNT7, LYPD6B, BICDL2, SEC14L6, CD276, GSTA1, P2RY11, COX19, NRDC, PPP1R1C

Column: 13099_2021_474_MOESM3_ESM.xlsx-F_Acidaminococcaceae_RNT-ID
Caption: the TWAS of 157 microbial traits were performed by FUSION. In presence/absence (P/A-HB) phenotype, 169**3**  Additional file 3: Table S3. TWAS results for gut microbiota in transverse colon
Genes (24): ZNF506, ZNF10, NFXL1, ZNF320, F7, MAST4, SERHL2, GNB3, TUBGCP4, CDC26, FAM53A, STX2, CRLF3, SNTG2, PHF11, CCDC66, IFI27L2, DCXR, TSNAXIP1, PROM1, WDR5B, PTPN5, SENP5, GSPT1

Column: 13099_2021_474_MOESM3_ESM.xlsx-F_Coriobacteriaceae_RNT-ID
Caption: the TWAS of 157 microbial traits were performed by FUSION. In presence/absence (P/A-HB) phenotype, 169**3**  Additional file 3: Table S3. TWAS results for gut microbiota in transverse colon
Genes (15): TMEM150B, BIRC7, NAT8, LIMD1, TUBGCP4, PPFIA2, DPY19L2, LRRC8B, DZIP1L, NBPF3, CREB1, GPX4, ADK, RPA2, ZNF217

Column: 13099_2021_474_MOESM3_ESM.xlsx-F_Desulfovibrionaceae_HB-ID
Caption: the TWAS of 157 microbial traits were performed by FUSION. In presence/absence (P/A-HB) phenotype, 169**3**  Additional file 3: Table S3. TWAS results for gut microbiota in transverse colon
Genes (16): AHDC1, ARL17B, CSNK2A2, P2RX1, ZNF593, SYN2, ZNF675, GABRB3, NRDC, CIAO3, DBF4B, DMRTA1, CKAP2, OGN, NDUFB10, NUDT12

Column: 13099_2021_474_MOESM3_ESM.xlsx-F_Desulfovibrionaceae_RNT-ID
Caption: the TWAS of 157 microbial traits were performed by FUSION. In presence/absence (P/A-HB) phenotype, 169**3**  Additional file 3: Table S3. TWAS results for gut microbiota in transverse colon
Genes (15): SACM1L, FAM3C, CYP4F11, HTR1D, DHDDS, NDUFB2, EIF2B3, OGN, ADRB1, NSFL1C, KLRC1, TMBIM1, B3GNT9, PCYOX1, GRIN2C

Column: 13099_2021_474_MOESM3_ESM.xlsx-F_Enterobacteriaceae_HB-ID
Caption: the TWAS of 157 microbial traits were performed by FUSION. In presence/absence (P/A-HB) phenotype, 169**3**  Additional file 3: Table S3. TWAS results for gut microbiota in transverse colon
Genes (17): UTS2, ARHGAP24, SDCCAG8, SLC35E2B, MAPRE1, LSM14B, CDK11A, CDH23, KIAA0040, LASP1NB, SLC7A6, WDR36, CDA, CNGA3, C3orf18, DDX20, SLCO2B1

Column: 13099_2021_474_MOESM3_ESM.xlsx-F_Enterobacteriaceae_RNT-ID
Caption: the TWAS of 157 microbial traits were performed by FUSION. In presence/absence (P/A-HB) phenotype, 169**3**  Additional file 3: Table S3. TWAS results for gut microbiota in transverse colon
Genes (13): POM121, VPS36, NUCB2, TK2, ARHGAP29, AGAP4, C3orf18, OR5K2, SIL1, P2RX4, C2CD2, SLC4A10, AP1S1

Column: 13099_2021_474_MOESM3_ESM.xlsx-F_Enterococcaceae_HB-ID
Caption: the TWAS of 157 microbial traits were performed by FUSION. In presence/absence (P/A-HB) phenotype, 169**3**  Additional file 3: Table S3. TWAS results for gut microbiota in transverse colon
Genes (16): RNF14, DPH1, TRMT9B, SLC6A20, PLGLB1, SULT1A2, AKR1E2, NAIF1, POU2AF2, MLPH, ZFP69, ACO1, LPIN3, PLEKHH2, ARL2, TRNT1

Column: 13099_2021_474_MOESM3_ESM.xlsx-F_Enterococcaceae_RNT-ID
Caption: the TWAS of 157 microbial traits were performed by FUSION. In presence/absence (P/A-HB) phenotype, 169**3**  Additional file 3: Table S3. TWAS results for gut microbiota in transverse colon
Genes (12): OR10AD1, RABL2B, SH3BP5L, ITPRIPL1, DCLK2, TSLP, GSTZ1, TPO, MRPL19, MYLK4, SLC47A1, LDLRAP1

Column: 13099_2021_474_MOESM3_ESM.xlsx-F_Erysipelotrichaceae_RNT-ID
Caption: the TWAS of 157 microbial traits were performed by FUSION. In presence/absence (P/A-HB) phenotype, 169**3**  Additional file 3: Table S3. TWAS results for gut microbiota in transverse colon
Genes (15): BET1L, TMEM254, C7, HMGXB3, MAP1LC3B, PLCB1, ZNF514, CABLES2, KLHL29, CRYBB3, C2CD4C, ZNF135, PDE11A, RAB24, TTLL5

Column: 13099_2021_474_MOESM3_ESM.xlsx-F_Lachnospiraceae_RNT-ID
Caption: the TWAS of 157 microbial traits were performed by FUSION. In presence/absence (P/A-HB) phenotype, 169**3**  Additional file 3: Table S3. TWAS results for gut microbiota in transverse colon
Genes (13): GOLGA8B, ZNF593, NKPD1, TMEM204, SELENOW, CNKSR1, ZNF23, ATP6V1E1, AGTR1, CISD3, VANGL2, STEAP2, KCNJ2

Column: 13099_2021_474_MOESM3_ESM.xlsx-F_Peptostreptococcaceae_HB-ID
Caption: the TWAS of 157 microbial traits were performed by FUSION. In presence/absence (P/A-HB) phenotype, 169**3**  Additional file 3: Table S3. TWAS results for gut microbiota in transverse colon
Genes (14): VAMP4, ZNF491, ASB4, RAPGEF5, CREB1, STX8, RWDD3, ANKLE2, WBP2NL, STAB2, TNFRSF11B, PKN3, CFAP70, KIF6

Column: 13099_2021_474_MOESM3_ESM.xlsx-F_Peptostreptococcaceae_RNT-ID
Caption: the TWAS of 157 microbial traits were performed by FUSION. In presence/absence (P/A-HB) phenotype, 169**3**  Additional file 3: Table S3. TWAS results for gut microbiota in transverse colon
Genes (11): NAIF1, PKD2L1, ZDHHC3, SLC39A2, NARF, RCBTB1, ADRA1B, SDCBP, ALKBH5, TTC24, FBLL1

Column: 13099_2021_474_MOESM3_ESM.xlsx-F_Porphyromonadaceae_RNT-ID
Caption: the TWAS of 157 microbial traits were performed by FUSION. In presence/absence (P/A-HB) phenotype, 169**3**  Additional file 3: Table S3. TWAS results for gut microbiota in transverse colon
Genes (11): OGN, HMGXB3, PRELID1, C1QTNF6, ZNF550, CFAP46, STAC3, SLC35E2B, TMBIM1, DCPS, HSD17B3

Column: 13099_2021_474_MOESM3_ESM.xlsx-F_Rhodospirillaceae_HB-ID
Caption: the TWAS of 157 microbial traits were performed by FUSION. In presence/absence (P/A-HB) phenotype, 169**3**  Additional file 3: Table S3. TWAS results for gut microbiota in transverse colon
Genes (15): AOAH, SLC35E2B, TMEM204, PAOX, GPR19, PLA2G4C, MCF2L, NUP98, POM121, EIF3F, SFTPD, MCOLN2, RASA4B, SPG11, CATSPERB

Column: 13099_2021_474_MOESM3_ESM.xlsx-F_Rhodospirillaceae_RNT-ID
Caption: the TWAS of 157 microbial traits were performed by FUSION. In presence/absence (P/A-HB) phenotype, 169**3**  Additional file 3: Table S3. TWAS results for gut microbiota in transverse colon
Genes (12): IFT140, VAV2, AAMDC, TMEM129, PRR12, CD2BP2, MRPL4, IDUA, PDP1, ABCD4, RAB40C, DCAKD

Column: 13099_2021_474_MOESM3_ESM.xlsx-F_Ruminococcaceae_RNT-ID
Caption: the TWAS of 157 microbial traits were performed by FUSION. In presence/absence (P/A-HB) phenotype, 169**3**  Additional file 3: Table S3. TWAS results for gut microbiota in transverse colon
Genes (17): TNFRSF11B, SLC28A2, CCDC82, CCDC122, SNX22, GSAP, MUC3A, ITGAD, PNP, SAMD4B, NTN5, SLC25A26, NEK11, CCZ1B, CYP2C8, IMPA1, LASP1NB

Column: 13099_2021_474_MOESM3_ESM.xlsx-F_Streptococcaceae_HB-ID
Caption: the TWAS of 157 microbial traits were performed by FUSION. In presence/absence (P/A-HB) phenotype, 169**3**  Additional file 3: Table S3. TWAS results for gut microbiota in transverse colon
Genes (24): MDH2, CHRNA1, CDKL2, SULT1A2, LONP2, SHQ1, KNDC1, IVD, TMEM116, SLC22A1, GPIHBP1, GGA3, MYLK2, PPP2R1B, ZNF675, FRMD5, YBX2, IFT122, APOL4, STAB1, SYT10, CYREN, PEX11A, DGKQ

Column: 13099_2021_474_MOESM3_ESM.xlsx-F_Streptococcaceae_RNT-ID
Caption: the TWAS of 157 microbial traits were performed by FUSION. In presence/absence (P/A-HB) phenotype, 169**3**  Additional file 3: Table S3. TWAS results for gut microbiota in transverse colon
Genes (16): ZNF232, NTPCR, TMX4, LSG1, ADAMTS17, AP3S1, SLC28A2, RNF14, ZNF175, TTC24, BSCL2, TRMT10B, CLDN10, HSD17B3, ME1, POLR2J3

Column: 13099_2021_474_MOESM3_ESM.xlsx-F_Sutterellaceae_HB-ID
Caption: the TWAS of 157 microbial traits were performed by FUSION. In presence/absence (P/A-HB) phenotype, 169**3**  Additional file 3: Table S3. TWAS results for gut microbiota in transverse colon
Genes (15): NOL6, FTCDNL1, PIP4K2A, CARD14, MAPDA, NBPF1, CPSF1, YTHDC2, TYSND1, RAB8A, DMRTA1, MCM8, HEMK2, PLA2G2C, AFDN

Column: 13099_2021_474_MOESM3_ESM.xlsx-F_Veillonellaceae_HB-ID
Caption: the TWAS of 157 microbial traits were performed by FUSION. In presence/absence (P/A-HB) phenotype, 169**3**  Additional file 3: Table S3. TWAS results for gut microbiota in transverse colon
Genes (18): APRT, ZNF774, POLE3, ZNF112, CNKSR3, ZNF234, TTC39B, MLF1, RDH13, RALA, YIF1B, KCNIP3, MAPK12, RNF4, PPP1R3G, AAMDC, NDST1, GLT8D2

Column: 13099_2021_474_MOESM3_ESM.xlsx-F_Veillonellaceae_RNT-ID
Caption: the TWAS of 157 microbial traits were performed by FUSION. In presence/absence (P/A-HB) phenotype, 169**3**  Additional file 3: Table S3. TWAS results for gut microbiota in transverse colon
Genes (11): ANAPC7, HSD17B3, PIP4K2A, DCTD, CARF, CCDC50, ZFAND2B, RGPD8, RASGEF1B, FHIP1B, PLA2G4E

Column: 13099_2021_474_MOESM3_ESM.xlsx-G_Acidaminococcus_HB-ID
Caption: the TWAS of 157 microbial traits were performed by FUSION. In presence/absence (P/A-HB) phenotype, 169**3**  Additional file 3: Table S3. TWAS results for gut microbiota in transverse colon
Genes (12): SPC25, NEIL2, C1QL3, IGFALS, TIGD2, THEM4, METTL8, APRT, CDC26, NDE1, NTN5, SCMH1

Column: 13099_2021_474_MOESM3_ESM.xlsx-G_Acidaminococcus_RNT-ID
Caption: the TWAS of 157 microbial traits were performed by FUSION. In presence/absence (P/A-HB) phenotype, 169**3**  Additional file 3: Table S3. TWAS results for gut microbiota in transverse colon
Genes (7): LARP7, SLC35E2B, FADS2, TM7SF3, AKR1C1, TAC4, WNT11

Column: 13099_2021_474_MOESM3_ESM.xlsx-G_Aestuariispira_HB-ID
Caption: the TWAS of 157 microbial traits were performed by FUSION. In presence/absence (P/A-HB) phenotype, 169**3**  Additional file 3: Table S3. TWAS results for gut microbiota in transverse colon
Genes (11): CYP4X1, C6orf120, MAP3K10, DR1, APOBEC3G, TAB1, ART5, MYLK2, PDCD6, SMPDL3B, PROZ

Column: 13099_2021_474_MOESM3_ESM.xlsx-G_Aestuariispira_RNT-ID
Caption: the TWAS of 157 microbial traits were performed by FUSION. In presence/absence (P/A-HB) phenotype, 169**3**  Additional file 3: Table S3. TWAS results for gut microbiota in transverse colon
Genes (13): PHOSPHO2, PRMT8, SIRT5, CES1, DCPS, KRT12, PDZK1, ARIH2, PMEL, EIF2S1, CARD14, APBA2, RNF138

Column: 13099_2021_474_MOESM3_ESM.xlsx-G_Akkermansia_HB-ID
Caption: the TWAS of 157 microbial traits were performed by FUSION. In presence/absence (P/A-HB) phenotype, 169**3**  Additional file 3: Table S3. TWAS results for gut microbiota in transverse colon
Genes (13): C12orf43, HEMK2, NAT8, PEX7, SIDT2, UBXN2B, PLPPR1, DEK, SNTB2, LIN7C, TKTL2, MED7, ACOT2

Column: 13099_2021_474_MOESM3_ESM.xlsx-G_Akkermansia_RNT-ID
Caption: the TWAS of 157 microbial traits were performed by FUSION. In presence/absence (P/A-HB) phenotype, 169**3**  Additional file 3: Table S3. TWAS results for gut microbiota in transverse colon
Genes (17): ELMO3, MED15, NPHP3, TSTD1, ACSM5, SNX22, CHTOP, SBSPON, ZNF880, KNDC1, CCDC9, SARS2, ARL2, ZNF283, TLCD3A, AP3B2, ZNF217

Column: 13099_2021_474_MOESM3_ESM.xlsx-G_Alistipes_RNT-ID
Caption: the TWAS of 157 microbial traits were performed by FUSION. In presence/absence (P/A-HB) phenotype, 169**3**  Additional file 3: Table S3. TWAS results for gut microbiota in transverse colon
Genes (14): TNPO2, NUDT12, CCDC127, NSFL1C, NOL8, MYLK2, PAIP1, PPP1R1C, NDUFAF4, RAB3GAP2, DCPS, TSTD1, PNMA2, TOR1B

Column: 13099_2021_474_MOESM3_ESM.xlsx-G_Alloprevotella_HB-ID
Caption: the TWAS of 157 microbial traits were performed by FUSION. In presence/absence (P/A-HB) phenotype, 169**3**  Additional file 3: Table S3. TWAS results for gut microbiota in transverse colon
Genes (17): C1orf174, SFMBT1, ZNF714, F10, NOXA1, FAM47E, NUP85, LSS, MTNAP1, ACOT2, CRLS1, FRMD1, CASP5, SCIMP, HINT1, GNLY, YBEY

Column: 13099_2021_474_MOESM3_ESM.xlsx-G_Alloprevotella_RNT-ID
Caption: the TWAS of 157 microbial traits were performed by FUSION. In presence/absence (P/A-HB) phenotype, 169**3**  Additional file 3: Table S3. TWAS results for gut microbiota in transverse colon
Genes (17): RGS3, SPECC1, RNF112, APOBEC3G, ESCO2, PKD1L2, GALNT17, HINT1, NUTM2A, IMMP2L, CDCA7, YIF1B, PPM1N, PDCD10, PLGLB1, TMEM204, SRD5A3

Column: 13099_2021_474_MOESM3_ESM.xlsx-G_Anaerostipes_RNT-ID
Caption: the TWAS of 157 microbial traits were performed by FUSION. In presence/absence (P/A-HB) phenotype, 169**3**  Additional file 3: Table S3. TWAS results for gut microbiota in transverse colon
Genes (19): ZNF107, ANKRD13B, PITRM1, ABCC10, ZNF593, TTC14, ZNF670, CTNS, CNOT6L, AGTR1, CDIP1, CLXN, SLC6A20, FAM47E, MRPL19, ANK1, RASA3, ZNF396, WDR7

Column: 13099_2021_474_MOESM3_ESM.xlsx-G_Bacteroides_RNT-ID
Caption: the TWAS of 157 microbial traits were performed by FUSION. In presence/absence (P/A-HB) phenotype, 169**3**  Additional file 3: Table S3. TWAS results for gut microbiota in transverse colon
Genes (15): LPCAT2, PDE8A, FGFR3, MAVS, NDUFV3, PSD4, CES1, USP10, L3MBTL4, CYP3A7, TAF1A, ECHDC3, LGALS3, FOXD4, WSCD2

Column: 13099_2021_474_MOESM3_ESM.xlsx-G_Barnesiella_RNT-ID
Caption: the TWAS of 157 microbial traits were performed by FUSION. In presence/absence (P/A-HB) phenotype, 169**3**  Additional file 3: Table S3. TWAS results for gut microbiota in transverse colon
Genes (16): ZNF550, COPS7A, DNAJC18, URM1, EFHB, NEIL2, QDPR, C17orf75, ZNF100, CRELD1, SMARCE1, FN3K, ZNF880, SLC41A3, PLEKHA1, PCNX3

Column: 13099_2021_474_MOESM3_ESM.xlsx-G_Bifidobacterium_HB-ID
Caption: the TWAS of 157 microbial traits were performed by FUSION. In presence/absence (P/A-HB) phenotype, 169**3**  Additional file 3: Table S3. TWAS results for gut microbiota in transverse colon
Genes (16): MAPDA, ACP6, HOXD1, CREB1, ZKSCAN5, GLRX5, CYP3A7, TYSND1, FUT2, ODF2, WBP1, NUPR2, SYCP2L, PIGQ, MRC1, DMXL2

Column: 13099_2021_474_MOESM3_ESM.xlsx-G_Bifidobacterium_RNT-ID
Caption: the TWAS of 157 microbial traits were performed by FUSION. In presence/absence (P/A-HB) phenotype, 169**3**  Additional file 3: Table S3. TWAS results for gut microbiota in transverse colon
Genes (11): TMEM232, SLFN12, SYNRG, SLC9A8, WBP11, FASTKD5, POLR1D, TP53INP2, MAN1B1, IFI27L2, GREP1

Column: 13099_2021_474_MOESM3_ESM.xlsx-G_Blautia_RNT-ID
Caption: the TWAS of 157 microbial traits were performed by FUSION. In presence/absence (P/A-HB) phenotype, 169**3**  Additional file 3: Table S3. TWAS results for gut microbiota in transverse colon
Genes (13): DNAAF3, SLC2A10, TRPC6, DHRS1, UQCRH, ABRACL, NUP133, TMEM204, PIP4K2A, KRT24, FAM234A, WDR7, ZNF213

Column: 13099_2021_474_MOESM3_ESM.xlsx-G_Butyricicoccus_RNT-ID
Caption: the TWAS of 157 microbial traits were performed by FUSION. In presence/absence (P/A-HB) phenotype, 169**3**  Additional file 3: Table S3. TWAS results for gut microbiota in transverse colon
Genes (19): GPIHBP1, TGM1, ATXN10, RGS17, SLC2A10, OGFRL1, CASP4, LXN, DCLK2, ACO1, SMARCE1, APOL4, LTB4R, TSSK4, ZNF283, ZNF443, B3GALT5, TTC14, RGS19

Column: 13099_2021_474_MOESM3_ESM.xlsx-G_Butyrivibrio_HB-ID
Caption: the TWAS of 157 microbial traits were performed by FUSION. In presence/absence (P/A-HB) phenotype, 169**3**  Additional file 3: Table S3. TWAS results for gut microbiota in transverse colon
Genes (14): SNTG2, AHI1, TNPO2, TMEM230, MRPL40, SH3GLB2, NOP56, INO80B, EMP2, WRAP73, MRI1, NEK11, ZNF425, CRACR2A

Column: 13099_2021_474_MOESM3_ESM.xlsx-G_Butyrivibrio_RNT-ID
Caption: the TWAS of 157 microbial traits were performed by FUSION. In presence/absence (P/A-HB) phenotype, 169**3**  Additional file 3: Table S3. TWAS results for gut microbiota in transverse colon
Genes (15): NUDT9, MRM2, SAMM50, PACSIN3, CSDC2, FBXO41, BRF1, NUDT18, GSTA4, HGH1, ADRA1B, MAB21L4, ZNF236, UBAC1, CD59

Column: 13099_2021_474_MOESM3_ESM.xlsx-G_Clostridium_IV_RNT-ID
Caption: the TWAS of 157 microbial traits were performed by FUSION. In presence/absence (P/A-HB) phenotype, 169**3**  Additional file 3: Table S3. TWAS results for gut microbiota in transverse colon
Genes (21): WWOX, ZNF774, CD14, CD151, MYO18A, POMT2, STK32C, SCARB2, TRIT1, MPHOSPH8, BARX1, SAR1B, EXOC2, DGKQ, NEDD4, TMED6, TXNDC16, HSDL2, RNF112, VWDE, LMCD1

Column: 13099_2021_474_MOESM3_ESM.xlsx-G_Clostridium_sensu_HB-ID
Caption: the TWAS of 157 microbial traits were performed by FUSION. In presence/absence (P/A-HB) phenotype, 169**3**  Additional file 3: Table S3. TWAS results for gut microbiota in transverse colon
Genes (14): NAIF1, ZNF155, LRRC39, FHIP1B, PPP1R3G, ZBED3, CYB5R3, TTC24, EIF2S1, ABAT, LIMD1, ATP6V0E2, ECI1, ZNF205

Column: 13099_2021_474_MOESM3_ESM.xlsx-G_Clostridium_sensu_RNT-ID
Caption: the TWAS of 157 microbial traits were performed by FUSION. In presence/absence (P/A-HB) phenotype, 169**3**  Additional file 3: Table S3. TWAS results for gut microbiota in transverse colon
Genes (17): FAIM, TMEM175, RASGEF1B, GSDMA, AHI1, MEAF6, PHOSPHO2, SNX31, KCNH4, POLR1B, HEPHL1, PTPN13, GNPAT, BIN1, CSNK2A2, ZNF726, NDUFA6

Column: 13099_2021_474_MOESM3_ESM.xlsx-G_Clostridium_XlVa_RNT-ID
Caption: the TWAS of 157 microbial traits were performed by FUSION. In presence/absence (P/A-HB) phenotype, 169**3**  Additional file 3: Table S3. TWAS results for gut microbiota in transverse colon
Genes (10): GALNT17, CLDN10, FBXO41, ZNF177, APOL4, DNAJC21, RNF112, SKOR1, RPF2, P2RX4

Column: 13099_2021_474_MOESM3_ESM.xlsx-G_Clostridium_XVIII_RNT-ID
Caption: the TWAS of 157 microbial traits were performed by FUSION. In presence/absence (P/A-HB) phenotype, 169**3**  Additional file 3: Table S3. TWAS results for gut microbiota in transverse colon
Genes (22): HGH1, BET1L, PIGG, EPS15, NSFL1C, MAP1LC3B, ZNF302, C7, HSD17B4, CNOT6L, STAB2, BIRC7, MEST, GOLGA6L4, TRIM69, MORC2, MAP1B, TTC14, OGN, ANKRD44, PSMG3, SSU72

Column: 13099_2021_474_MOESM3_ESM.xlsx-G_Collinsella_HB-ID
Caption: the TWAS of 157 microbial traits were performed by FUSION. In presence/absence (P/A-HB) phenotype, 169**3**  Additional file 3: Table S3. TWAS results for gut microbiota in transverse colon
Genes (14): HACL1, GALNTL6, AGAP9, FBXO5, SCIN, SNRPF, STX8, NPIPA5, IFT122, RPA1, WDR97, ELMO3, LAT, APCDD1L

Column: 13099_2021_474_MOESM3_ESM.xlsx-G_Collinsella_RNT-ID
Caption: the TWAS of 157 microbial traits were performed by FUSION. In presence/absence (P/A-HB) phenotype, 169**3**  Additional file 3: Table S3. TWAS results for gut microbiota in transverse colon
Genes (13): ABCD4, SHC2, TUBGCP4, TGFB2, DTNBP1, KLHDC7A, ZNF740, TMED8, ACOX2, SLC7A6, ZNF425, IZUMO1, LY6K

Column: 13099_2021_474_MOESM3_ESM.xlsx-G_Coprobacter_HB-ID
Caption: the TWAS of 157 microbial traits were performed by FUSION. In presence/absence (P/A-HB) phenotype, 169**3**  Additional file 3: Table S3. TWAS results for gut microbiota in transverse colon
Genes (14): TTC21A, ATIC, TRPC6, TSTD1, NUTM1, SLC38A10, KCTD10, MRM2, HINT1, GBP7, FBXL20, PGPEP1, TRIM65, SEC61A2

Column: 13099_2021_474_MOESM3_ESM.xlsx-G_Coprobacter_RNT-ID
Caption: the TWAS of 157 microbial traits were performed by FUSION. In presence/absence (P/A-HB) phenotype, 169**3**  Additional file 3: Table S3. TWAS results for gut microbiota in transverse colon
Genes (11): ODF2, CDC45, AKTIP, WBP1, PITRM1, ZNF773, WDR18, DTYMK, FGFR3, FASTKD1, ME1

Column: 13099_2021_474_MOESM3_ESM.xlsx-G_Coprococcus_HB-ID
Caption: the TWAS of 157 microbial traits were performed by FUSION. In presence/absence (P/A-HB) phenotype, 169**3**  Additional file 3: Table S3. TWAS results for gut microbiota in transverse colon
Genes (15): NEK11, ARIH2, GLMP, DNHD1, CCDC50, MSRB1, CNPY4, PSPH, DCBLD1, CDK2AP1, GRTP1, PLA2G6, RPF2, TPRKB, HAGH

Column: 13099_2021_474_MOESM3_ESM.xlsx-G_Coprococcus_RNT-ID
Caption: the TWAS of 157 microbial traits were performed by FUSION. In presence/absence (P/A-HB) phenotype, 169**3**  Additional file 3: Table S3. TWAS results for gut microbiota in transverse colon
Genes (13): CPLX3, SHF, CCDC57, CRYZ, STMP1, GPBAR1, RHD, LRRN2, UROD, CAPN15, SULT1C4, SERPINE2, CGGBP1

Column: 13099_2021_474_MOESM3_ESM.xlsx-G_Desulfovibrio_HB-ID
Caption: the TWAS of 157 microbial traits were performed by FUSION. In presence/absence (P/A-HB) phenotype, 169**3**  Additional file 3: Table S3. TWAS results for gut microbiota in transverse colon
Genes (10): MMP23B, ALPG, LDAH, USP37, PIGO, GLYCTK, BICC1, FAIM, TMED9, CENPH

Column: 13099_2021_474_MOESM3_ESM.xlsx-G_Dialister_HB-ID
Caption: the TWAS of 157 microbial traits were performed by FUSION. In presence/absence (P/A-HB) phenotype, 169**3**  Additional file 3: Table S3. TWAS results for gut microbiota in transverse colon
Genes (16): ATAD3B, RADIL, CCDC163, HFM1, TYW1, SCAMP5, ZNF112, DCAF16, SERPINA5, AAMDC, CABLES2, DNPH1, AP4M1, NAA60, LYPD6B, PDK2

Column: 13099_2021_474_MOESM3_ESM.xlsx-G_Dorea_RNT-ID
Caption: the TWAS of 157 microbial traits were performed by FUSION. In presence/absence (P/A-HB) phenotype, 169**3**  Additional file 3: Table S3. TWAS results for gut microbiota in transverse colon
Genes (14): NUTM1, AKAP10, SF3A3, PRODH, OXER1, MESP1, ZNF486, EMILIN3, DNAAF3, LRIT3, NDUFC2, ZNF213, MAB21L4, IFT122

Column: 13099_2021_474_MOESM3_ESM.xlsx-G_Eisenbergiella_RNT-ID
Caption: the TWAS of 157 microbial traits were performed by FUSION. In presence/absence (P/A-HB) phenotype, 169**3**  Additional file 3: Table S3. TWAS results for gut microbiota in transverse colon
Genes (18): BSCL2, APOBEC3C, TMEM8B, GBP3, CHSY3, MAP3K1, FN3K, CCDC40, KCNK6, KNG1, TFB1M, HYAL3, DBNDD2, HINT1, FLYWCH1, SPATA20, OSBP2, TSEN2

Column: 13099_2021_474_MOESM3_ESM.xlsx-G_Escherichia_Shigella_HB-ID
Caption: the TWAS of 157 microbial traits were performed by FUSION. In presence/absence (P/A-HB) phenotype, 169**3**  Additional file 3: Table S3. TWAS results for gut microbiota in transverse colon
Genes (22): PDSS1, NKAIN4, FCGR2C, WDR36, C3orf18, LAMP5, DDX20, SLCO2B1, C1QTNF7, MGST3, U2AF1L4, ARHGAP24, LPIN1, KIAA0040, SLC66A1, CDH23, DBNDD1, MED24, ELMO1, SIVA1, NOL4L, SDCCAG8

Column: 13099_2021_474_MOESM3_ESM.xlsx-G_Escherichia_Shigella_RNT-ID
Caption: the TWAS of 157 microbial traits were performed by FUSION. In presence/absence (P/A-HB) phenotype, 169**3**  Additional file 3: Table S3. TWAS results for gut microbiota in transverse colon
Genes (14): FHAD1, AP1S1, TRAP1, SLC4A10, TRPC3, MDGA1, DDX51, C3orf18, CDK10, VPS36, PLEKHH2, ARHGAP29, POM121, MMUT

Column: 13099_2021_474_MOESM3_ESM.xlsx-G_Faecalibacterium_RNT-ID
Caption: the TWAS of 157 microbial traits were performed by FUSION. In presence/absence (P/A-HB) phenotype, 169**3**  Additional file 3: Table S3. TWAS results for gut microbiota in transverse colon
Genes (15): MCOLN2, NMRK1, FAAP20, GSAP, SLC28A2, CIB2, TMBIM1, TBX10, PIGQ, TTC14, PLEKHA1, FRMD1, TRAP1, EMC9, SLC25A26

Column: 13099_2021_474_MOESM3_ESM.xlsx-G_Faecalitalea_HB-ID
Caption: the TWAS of 157 microbial traits were performed by FUSION. In presence/absence (P/A-HB) phenotype, 169**3**  Additional file 3: Table S3. TWAS results for gut microbiota in transverse colon
Genes (19): ALOX5, CLXN, ATP6V0E2, LRRC27, RDH5, GPBAR1, SLC17A9, IFRD1, HRAS, OSCAR, CLIC3, DAP, DCPS, HSD17B14, DHRS7, EFCAB6, ARPC3, RNH1, SH3YL1

Column: 13099_2021_474_MOESM3_ESM.xlsx-G_Faecalitalea_RNT-ID
Caption: the TWAS of 157 microbial traits were performed by FUSION. In presence/absence (P/A-HB) phenotype, 169**3**  Additional file 3: Table S3. TWAS results for gut microbiota in transverse colon
Genes (13): PLPP2, NDUFS1, TMEM8B, CCDC116, SEC22C, TBCA, ASCL5, MSI1, CYREN, SAMD4B, MCM6, FAAP20, SLC18B1

Column: 13099_2021_474_MOESM3_ESM.xlsx-G_Fusicatenibacter_RNT-ID
Caption: the TWAS of 157 microbial traits were performed by FUSION. In presence/absence (P/A-HB) phenotype, 169**3**  Additional file 3: Table S3. TWAS results for gut microbiota in transverse colon
Genes (13): VMO1, TMEM245, GTF2H2, MYO18A, PDIA2, PMS1, ZNF593, SARDH, PTPRO, SLC2A10, SLC2A11, SLC4A10, ZNF740
